Paper: PMC3141247 (part 1 of 2)
Source: Rummagene, which extracts columns of genes from supplementary tables. Genes are given as human symbols even where the study used another organism, and not in the table's order.

Column: supp_gkr128_Benatti_P_Table_1.xls-Foglio1-SYMBOL
Caption: Supplementary Data
Genes (2308): AAR2 AARS1 ABCA1 ABHD10 ABHD14A ABHD14B ABHD3 ABHD5 ABL2 ABLIM3 ACAA1 ACADS ACADVL ACAP3 ACAT1 ACAT2 ACER2 ACER3 ACOT11 ACOT9 ACOX1 ACOX2 ACP6 ACSL3 ACSL5 ACSM3 ACTA2 ACTN4 ACTR10 ACY1 ADA ADAM15 ADCK2 ADD3 ADGRF1 ADGRG1 ADGRG6 ADGRL1 ADM ADORA2B ADPRM ADRM1 AEN AFF4 AFG2B AGA AGAP1 AGAP3 AGAP6 AGBL5 AGK AGO1 AGO2 AGPAT2 AGPAT5 AHCY AHCYL1 AHCYL2 AHI1 AHNAK AHSA1 AIF1L AIG1 AKAP11 AKNA AKR1A1 AKR1B1 AKT1S1 AKT2 ALDH16A1 ALDH1A3 ALDH4A1 ALDH5A1 ALDOC ALG1 ALG10B ALG13 ALG3 ALKBH1 ALKBH5 ALPK1 ALYREF AMOT AMZ2 ANAPC16 ANG ANGEL1 ANGPTL4 ANKRD13C ANKRD22 ANKRD28 ANKRD37 ANO1 ANTKMT ANTXR1 ANTXR2 ANXA10 AP1M1 AP2B1 AP3M2 AP4E1 AP5M1 APEH APOBEC3B APOE APOOL APPBP2 ARAP3 ARF1 ARFGAP1 ARFGEF2 ARFIP1 ARHGAP19 ARHGDIB ARHGEF10 ARHGEF12 ARHGEF18 ARHGEF19 ARHGEF2 ARID2 ARID3A ARID5B ARIH2 ARK2C ARL16 ARL2 ARL6IP4 ARMC10 ARMCX3 ARPC4 ARPC5 ARPC5L ARPP19 ARRB2 ARRDC4 ARSD ARSG ARV1 ASAP1 ASAP3 ASB13 ASB6 ASCC2 ASCC3 ASMTL ASNS ASTN2 ATF4 ATF5 ATF6 ATG16L1 ATG5 ATG7 ATL3 ATOSA ATOX1 ATP11B ATP2C2 ATP5MJ ATP5MK ATP6V0C ATP6V0D1 ATP6V1D ATP6V1H ATPAF1 ATXN3 ATXN7L3 AUNIP AURKA AURKB AVL9 AVPI1 AXIN2 AZIN1 B3GALNT2 B3GNT4 B4GALT1 B4GALT3 B4GALT5 BACC1 BAG3 BAG4 BAIAP2 BAX BAZ2B BBS1 BBS10 BBS9 BCKDHA BCKDK BCL10 BCL2L13 BCL3 BCL7C BCL9 BCLAF1 BEGAIN BET1 BEX2 BHLHE40 BIK BLCAP BLOC1S4 BLZF1 BMI1 BMP7 BNIP2 BNIP3 BNIP3L BORA BRAF BRD1 BRD9 BRI3 BRK1 BRMS1 BROX BRPF1 BRWD3 BTBD1 BTBD10 BTD BTF3L4 BTG1 BTG2 C11orf65 C12orf43 C14orf132 C17orf58 C18orf21 C18orf54 C19orf53 C1QTNF12 C1RL C1orf116 C1orf198 C21orf91 C2CD2 C2CD5 C3orf38 C6orf141 C6orf52 C9orf78 CA11 CABLES1 CACFD1 CACNA1H CACUL1 CALB2 CALHM2 CALU CAMK1 CAMTA1 CAP2 CAPN5 CAPZA2 CARD19 CARM1 CARS1 CASP2 CASP7 CAV1 CAVIN1 CAVIN3 CBLC CBR4 CBX5 CC2D2A CCDC12 CCDC124 CCDC127 CCDC14 CCDC25 CCDC3 CCDC32 CCDC43 CCDC51 CCDC6 CCDC71 CCDC77 CCDC9B CCM2 CCN1 CCN2 CCNB1IP1 CCNB2 CCNC CCND3 CCNDBP1 CCNE1 CCNH CCNL2 CCNP CCNY CCP110 CCT6B CD151 CD163L1 CD164L2 CD2BP2 CD320 CD44 CD46 CD47 CD55 CD58 CD68 CDC123 CDC20 CDC25A CDC25C CDC34 CDC37 CDC42EP1 CDC45 CDC50A CDC7 CDCA3 CDCA4 CDCA7 CDCA8 CDCP1 CDH15 CDH3 CDK11A CDK19 CDK5 CDK6 CDK9 CDKAL1 CDKL3 CDKN1A CDKN2A CDR2L CDRT4 CDS2 CDV3 CEBPB CEBPG CELF1 CELSR3 CEMIP CENATAC CENPA CENPE CENPF CENPK CENPN CENPV CEP104 CEP170B CEP20 CEP41 CEP85L CEP89 CERK CERS2 CERS5 CERS6 CFD CFL2 CFLAR CGN CGRRF1 CHAC1 CHCHD10 CHCHD3 CHD1L CHD5 CHMP1A CHMP1B CHMP6 CHPF CHRAC1 CHST6 CHST7 CHURC1 CIPC CISD2 CKAP2L CKB CKMT1A CKMT1B CKS1B CLBA1 CLCC1 CLCN7 CLCNKA CLDN3 CLDN7 CLDND2 CLEC11A CLEC16A CLIC4 CLIP4 CLN3 CLN5 CLP1 CLTB CLTRN CMC2 CMSS1 CMTM1 CMTM7 CNEP1R1 CNFN CNN2 CNOT3 CNOT6 CNPY3 CNST CNTNAP1 COBL COG1 COG2 COG4 COG8 COL13A1 COL4A5 COL7A1 COMMD10 COMMD2 COMMD8 COMMD9 COPG1 COPS7A COPS7B COPZ1 COQ10A COQ10B COQ3 COQ5 CORO1C COX20 CPA4 CPD CPEB4 CPNE1 CPNE2 CPS1 CPVL CRAMP1 CRBN CREB3L2 CREG1 CRELD1 CRIP1 CRIP2 CRK CRKL CRLF1 CSAG2 CSPG4 CSRP1 CSTB CSTF1 CSTF2 CTBS CTDP1 CTDSPL CTDSPL2 CTHRC1 CTNNAL1 CTNNB1 CTPS2 CTR9 CTSB CTSC CTSH CTSV CTU1 CTXN1 CUEDC2 CXCL8 CXXC5 CXorf38 CYB5R1 CYB5R2 CYB5R3 CYC1 CYFIP2 CYP24A1 CYP26B1 CYP2S1 CYP2U1 CYP4F11 CYP4F22 CYTH1 CYTH2 D2HGDH DAB2 DAGLB DAPK3 DBNDD1 DCAF11 DCAF6 DCBLD1 DCBLD2 DCUN1D3 DCUN1D4 DDB2 DDI2 DDIT3 DDIT4 DDIT4L DDRGK1 DDX19A DDX27 DDX28 DDX3X DDX46 DDX47 DDX51 DEAF1 DEF6 DEF8 DELE1 DENND11 DENND1A DENND6A DENR DEPDC1B DEPTOR DESI2 DGCR2 DGCR6 DGCR8 DHPS DHRS3 DHX16 DHX30 DHX38 DLGAP5 DMBX1 DMKN DMTN DNAAF10 DNAAF5 DNAJA1 DNAJA4 DNAJB1 DNAJB14 DNAJB6 DNAJB9 DNAJC11 DNAJC12 DNAJC13 DNAJC15 DNAJC16 DNAJC19 DNAJC25 DNAJC5 DNAJC7 DNASE2 DNLZ DNMT1 DOCK5 DOCK6 DOCK9 DOLK DPAGT1 DPH3 DPP3 DPP7 DPP9 DPY19L1 DPYSL2 DPYSL3 DRAM1 DRAM2 DSTYK DTD1 DUS1L DUSP14 DUSP16 DUSP3 DUSP6 DUSP8 DUT DXO DYNC1I2 DYNLRB1 DYNLT3 DYRK2 E2F2 EBPL ECD ECHS1 ECI1 EDC4 EDRF1 EEA1 EEF2K EEF2KMT EEIG2 EFCAB14 EFHC1 EFNA4 EFNB2 EGFL7 EHD1 EHHADH EI24 EID2 EID2B EIF1 EIF1AX EIF2AK2 EIF2S2 EIF3A EIF3B EIF3D EIF3G EIF3L EIF4EBP1 EIF4ENIF1 EIF4G1 EIF4G3 EIF5 ELAPOR1 ELAPOR2 ELAVL1 ELF3 ELFN2 ELK1 ELK3 ELL ELL3 ELMO3 ELOF1 ELOVL1 ELP3 ELP5 EMC4 EMC8 EMC9 EMID1 EML4 EMP3 ENC1 ENO2 ENOSF1 ENPP5 ENTPD4 EOLA1 EOLA2 EPG5 EPHA2 EPHX2 EPRS1 EPS15 EPS15L1 ERAP2 ERCC5 ERCC6 ERCC6L2 EREG ERI2 ERLEC1 ERLIN1 ERMARD ERRFI1 ESRRA ESS2 ESYT2 ETFRF1 ETNK1 ETNK2 ETS1 ETS2 ETV5 ETV6 EXOC2 EXOC3 EXOC7 EXOG EXOSC3 EXOSC4 EXOSC6 EXT1 EXTL3 EZH2 F8A1 FADD FADS1 FAF2 FAH FAHD2B FAM107B FAM111A FAM117B FAM120A FAM120AOS FAM168A FAM199X FAM217B FAM43A FAM50A FAM89A FAM91A1 FANCG FAR1 FASTK FASTKD4 FASTKD5 FBH1 FBXL16 FBXO31 FBXO6 FBXO7 FBXW2 FDX2 FEM1A FEM1B FEM1C FEN1 FER FERMT1 FERRY3 FGD6 FGF19 FGFBP1 FHIP2A FHIT FIBP FIS1 FKBP10 FKBP1A FKBP5 FKTN FLII FLNB FLNC FLOT1 FN3KRP FNBP1 FOLR1 FOS FOSB FOXA3 FOXJ3 FOXK1 FOXRED1 FRAT2 FSTL1 FTH1 FYCO1 FZD2 FZD4 GABARAPL2 GAL GALK1 GALM GALNT5 GALT GANAB GAS2L3 GAS6 GATAD2A GATB GATC GATD1 GBA1 GCAT GCC1 GCNT3 GDF15 GET4 GFM2 GGA2 GGCX GGH GHDC GIGYF2 GINM1 GINS2 GINS3 GIPC1 GIT1 GJB2 GLB1L2 GLCE GLDN GLMP GLRX GLS GLTP GLYCTK GMEB1 GMFB GNA11 GNAI1 GNAI2 GNAI3 GNAS GNB1 GNB1L GNE GNPTG GOLGA1 GON7 GORAB GORASP2 GOT1 GPAA1 GPATCH1 GPATCH2 GPATCH3 GPC4 GPI GPN1 GPNMB GPR137 GPR160 GPRC5A GPRIN1 GPS2 GPSM2 GPT2 GRAMD2B GRB2 GSDMD GSE1 GSN GSS GSTK1 GSTM1 GSTO2 GTF2B GTF2E1 GTF2H3 GTF3C1 GTF3C3 GTF3C4 GTPBP4 GTSF1 GUSB GYG1 GYS1 H1-0 H1-10 H1-2 H2AC18 H2AC20 H2AC6 H3-3B H4C14 H4C3 HABP4 HACD2 HACL2 HADHA HAGHL HARS2 HAUS4 HAX1 HBB HBEGF HBG2 HBP1 HCCS HCFC1 HCST HDAC1 HDAC3 HEATR1 HERPUD1 HES1 HES2 HESX1 HIC2 HIF1AN HINT2 HIPK2 HKDC1 HLA-DMA HLA-DRA HMGB2 HMGB3 HMGCS1 HMGN1 HMGN2 HMOX1 HNRNPA0 HNRNPA1 HNRNPC HNRNPH3 HNRNPR HNRNPUL1 HNRNPUL2 HOXA13 HOXA9 HOXC6 HOXD13 HPCAL1 HPS6 HPX HS3ST1 HSBP1 HSD17B10 HSD17B11 HSD17B8 HSF2BP HSPA14 HSPA1B HSPA4 HSPA4L HSPA5 HSPA6 HSPA8 HSPH1 HTATIP2 HTRA2 HUWE1 HYLS1 HYOU1 IARS1 ID1 IDH2 IDH3B IDS IER3 IFI35 IFITM1 IFITM2 IFNGR1 IFNLR1 IFT54 IGF1R IGF2BP2 IGF2BP3 IGFBP2 IGFBP6 IKBIP IL13RA1 IL20RB IL27RA IMPA2 INPP5B INPPL1 INSIG1 INSIG2 INSL3 INTS5 IP6K1 IPO5 IPPK IQGAP1 IRAK1BP1 IREB2 IRF2BPL IRF9 ISCU ISG15 ISG20 ISG20L2 ISY1 ITCH ITGA3 ITGAV ITGB1BP1 ITGB3BP ITGB5 ITM2C ITPA ITPK1 ITPRID2 ITPRIP IVD IVNS1ABP JADE2 JAG1 JARID2 JMY JPH1 JPT1 JUNB KATNB1 KBTBD4 KBTBD8 KCNG1 KCTD10 KCTD14 KCTD20 KCTD9 KDELR3 KHDRBS3 KIAA0040 KIF11 KIF15 KIF1C KIF20A KIF20B KIF2A KIF2C KIF3B KIF5C KIFBP KIFC2 KITLG KLC1 KLC3 KLF11 KLF15 KLF2 KLF4 KLF6 KLHDC3 KLHDC4 KLHL11 KLHL15 KLHL18 KLHL2 KLHL21 KLHL22 KLHL24 KLHL28 KLHL36 KPNA2 KPNA5 KRT222 KRT8 KRTAP4-7 KRTCAP3 KTI12 KYAT1 LAMA2 LAMA5 LAMB1 LAMC2 LAMP1 LAMP3 LAMTOR3 LARP1B LARP6 LARS2 LATS2 LCN2 LDHA LDHB LEMD1 LEPROTL1 LETM1 LETMD1 LGALS3BP LGTN LHFPL2 LHPP LHX2 LIMA1 LIMCH1 LIME1 LINGO1 LIPA LIPG LIX1L LLGL1 LMAN2L LMCD1 LMNA LMNB1 LMO4 LMTK3 LNPK LONP1 LONP2 LPAR1 LPAR5 LPCAT1 LPCAT4 LPP LRP5 LRP8 LRRC14 LRRC26 LRRC47 LRRC51 LRRC75B LRRC8A LRRC8C LSM1 LSM8 LTBR LYG1 LYPLA2 LZIC LZTR1 MACROH2A2 MAF1 MAFG MAGEA6 MAGEB6B MAK16 MAL2 MAN2C1 MANBA MANF MAOA MAP2K4 MAP3K6 MAP4K4 MAP7D1 MAPK11 MAPK3 MAPKAPK3 MAPRE1 MAPT MARCHF7 MARCKS MARK2 MARVELD2 MATCAP2 MBNL1 MBTPS1 MBTPS2 MC1R MCAT MCCC1 MCM6 MCOLN3 MCPH1 MCRS1 MCU MCUB MEA1 MED1 MED16 MED23 MED27 MED28 MED6 MEF2B MEF2D MEIOB MEIS3 METRNL METTL16 METTL25 METTL25B METTL27 METTL3 MFAP1 MFGE8 MFN2 MFSD1 MGLL MGRN1 MGST2 MICAL2 MID1IP1 MIEF2 MIER2 MIGA2 MIMS1 MIS18BP1 MIX23 MKLN1 MKRN1 MKX MLEC MMP11 MMP7 MNS1 MOCS3 MOGS MON2 MORC2 MORF4L2 MORN4 MOSMO MOSPD2 MOSPD3 MPPE1 MPZL1 MPZL2 MRM3 MRPL17 MRPL18 MRPL20 MRPL23 MRPL28 MRPL33 MRPL36 MRPL39 MRPL44 MRPL46 MRPL48 MRPS10 MRPS11 MRPS17 MRPS23 MRS2 MRTO4 MSI2 MSL3 MSN MST1 MST1R MSX1 MT1E MT1F MT1G MT1X MTA1 MTAP MTARC1 MTF1 MTFP1 MTHFD1L MTHFD2 MTMR11 MTOR MTPAP MTRF1L MTURN MXD1 MXD3 MYB MYCBP2 MYL9 MYO19 MYO5A MYO5C MYO6 MYRF MYT1 N4BP2L2 NAA15 NAA30 NAB1 NABP1 NABP2 NACC2 NADSYN1 NAF1 NAGA NAGK NAGPA NAP1L5 NAPB NAPG NAPRT NARS1 NASP NAT16 NAV1 NAXE NBPF20 NCEH1 NCOR2 NCSTN NDRG1 NDRG3 NDUFA3 NDUFAF1 NECTIN3 NEDD4L NEIL2 NEK2 NEK4 NEK6 NELFCD NEMF NETO2 NF2 NFATC2IP NFE2L1 NFIB NFIL3 NFIX NFKBIB NFRKB NGDN NHLRC2 NHSL3 NIBAN1 NICN1 NIPAL1 NKIRAS1 NMB NME4 NMNAT1 NMT2 NOC2L NOCT NOL3 NOLC1 NONO NOPCHAP1 NOTUM NOXO1 NPAS2 NPEPPS NPM3 NPTN NQO1 NR2C2 NR2F1 NR2F2 NR4A2 NRAS NRBP1 NSDHL NSF NSFL1C NT5C NT5DC1 NTPCR NTSR1 NUAK2 NUCB2 NUDC NUDCD3 NUDT22 NUDT5 NUDT9 NUP35 NUP43 NUP50 NUP62CL NUSAP1 NXF1 NXN NXPH4 OBSL1 OCEL1 ODAD2 ODF2 OGA OGDH OGFR OGFRL1 OLFML2A OPLAH OPN3 OR51B4 ORAI1 OSBPL10 OSBPL9 OSGIN1 OSMR OTUD4 OTULIN OVGP1 OXLD1 OXR1 P3H1 P4HB PAAF1 PABIR2 PAFAH1B1 PAFAH1B2 PAFAH2 PAICS PAK1IP1 PALLD PANK1 PANX2 PARM1 PARP12 PASK PATL1 PAWR PAXX PBK PBX3 PCBD2 PCED1A PCGF2 PCK2 PCNX1 PCSK7 PCTP PCYOX1 PDCD6 PDE12 PDGFRL PDIK1L PDLIM3 PDLIM7 PDPR PDS5A PDXP PEDS1 PFDN6 PFKFB4 PGAM1 PGAM4 PGAM5 PGK1 PGLS PGM2 PGPEP1 PGRMC2 PGS1 PHAF1 PHAX PHC3 PHF13 PHF19 PHGDH PHLDA1 PHLDA2 PHLDA3 PHPT1 PHYKPL PIAS4 PICK1 PIF1 PIGB PIGG PIGH PIGK PIGM PIGS PIGT PIH1D1 PIK3R2 PIK3R4 PIMREG PIN1 PINX1 PIP4K2A PIP4K2C PIP4P2 PISD PITPNC1 PJA2 PKMYT1 PLA2G4C PLA2G7 PLAAT3 PLAT PLAU PLAUR PLCXD1 PLD2 PLD3 PLEK2 PLEKHA1 PLEKHA3 PLEKHA4 PLEKHB2 PLEKHM2 PLK1 PLK2 PLOD1 PLOD2 PLOD3 PLP2 PLS1 PLS3 PLSCR1 PM20D2 PMAIP1 PMF1 PMPCA PNO1 PNPLA6 PNPLA7 PNPO POC1B POGK POGLUT1 POLB POLE4 POLR2A POLR3A POLR3B POLR3D POMGNT1 POMGNT2 POMT2 POP1 POP4 POP7 POPDC3 PPAN PPARD PPDPF PPFIA4 PPIC PPIL1 PPL PPM1D PPM1K PPM1M PPOX PPP1CB PPP1R10 PPP1R14C PPP1R2 PPP1R9B PPP2CB PPP2R2D PPP3CB PPP6C PPP6R3 PPT2 PRADC1 PRAME PRC1 PRCP PREPL PRIM1 PRKAA1 PRKAB1 PRKAB2 PRKAG1 PRKAG2 PRKAR1B PRKCA PRKCQ PRKX PRNP PROM1 PROM2 PROS1 PROSER2 PRPF18 PRPF3 PRPF40A PRPF6 PRPF8 PRPH PRR11 PRR14 PRRG2 PRSS12 PRSS16 PRSS3 PRSS8 PSMB2 PSMC3 PSMC4 PSMD2 PSMD6 PSME2 PSME3 PSMG3 PSTPIP2 PTBP1 PTBP2 PTBP3 PTGES PTGR3 PTP4A1 PTP4A2 PTPDC1 PTPN1 PTPN14 PTPN6 PTPRA PTPRK PTRH1 PTTG1 PUS10 PUS3 PWP1 PWWP2B PYCR1 PYGB PYGO2 QPCTL R3HDM1 R3HDM4 RAB17 RAB21 RAB22A RAB26 RAB30 RAB31 RAB38 RAB3B RAB5B RAB5IF RAB6A RAB7A RAB8A RABL2B RABL3 RABL6 RAC2 RAD51AP1 RADX RALGAPB RALGPS1 RAMAC RANBP6 RAP1GAP RAP2A RASA1 RAVER1 RAVER2 RBBP9 RBCK1 RBFOX2 RBM10 RBM14 RBM15 RBM17 RBM18 RBM24 RBM25 RBM26 RBM38 RBM4 RBM42 RBMS2 RBP1 RC3H2 RCE1 RCN1 REEP1 REEP5 RELCH REST RETREG2 RETSAT RFNG RFTN1 RFX1 RGCC RHBDD2 RHBDF1 RHNO1 RHOA RHOBTB3 RHOD RHOF RHOG RIC1 RIC8A RIMKLA RIMS3 RIPOR1 RITA1 RLIG1 RMDN1 RMI2 RMND5B RNASE4 RND3 RNF10 RNF138 RNF167 RNF169 RNF214 RNF217 RNF25 RNF44 RNF5 ROBO3 ROGDI RP2 RPA1 RPL15 RPL22 RPL28 RPL29 RPL37 RPP21 RPP40 RPRD1A RPS23 RPS6KB2 RPUSD1 RPUSD2 RPUSD4 RRAD RRAGA RRBP1 RRM2 RRP15 RRP1B RRP36 RRP7A RRS1 RSAD1 RSBN1 RSL24D1 RSPH3 RTCA RTF2 RTKN RTL6 RTL8C RTN3 RUMY4 RUNDC3B RUNX3 RUSF1 RWDD4 RYBP S100A3 SAC3D1 SACK1D SACK1H SAE1 SAMD4A SAMM50 SAP130 SAP18 SAR1B SAT1 SATB2 SBDS SCAMP1 SCAMP2 SCAND1 SCD SCG2 SCMH1 SCNM1 SCNN1A SCO1 SCYL1 SDC4 SDF2 SDHA SEC14L1 SEC22A SEC23IP SEC24D SEC61A2 SEC61B SEC62 SELENOO SEMA7A SENP2 SENP5 SEPTIN3 SEPTIN8 SERBP1 SERF2 SERINC2 SERPINA1 SERPINA3 SERPINA5 SERPINE1 SERPINE2 SERTAD2 SESN1 SET SETD3 SETDB1 SETMAR SETX SF3A3 SF3B4 SF3B5 SFN SFXN2 SGMS2 SGPL1 SGTA SH2D3A SH3BGRL2 SH3BP5L SH3D19 SH3GL1 SH3KBP1 SH3PXD2A SHB SHISA5 SHLD2 SHMT1 SHMT2 SHQ1 SHTN1 SIN3B SIRT1 SIRT4 SIRT6 SIRT7 SIVA1 SIX5 SKA1 SKAP1 SKAP2 SKI SLC10A4 SLC11A2 SLC12A2 SLC12A4 SLC12A9 SLC16A10 SLC16A9 SLC1A3 SLC1A5 SLC20A1 SLC22A5 SLC24A1 SLC25A1 SLC25A22 SLC25A23 SLC25A38 SLC25A46 SLC27A1 SLC27A3 SLC27A5 SLC2A12 SLC2A3 SLC2A4RG SLC30A1 SLC31A1 SLC33A2 SLC35A5 SLC35F2 SLC37A4 SLC38A1 SLC38A12 SLC38A9 SLC39A8 SLC39A9 SLC3A2 SLC41A1 SLC43A2 SLC44A1 SLC44A2 SLC45A3 SLC49A4 SLC4A1AP SLC50A1 SLC61A1 SLC66A2 SLC67A1 SLC7A1 SLC7A5 SLC7A6OS SLC9A1 SLCO4A1 SLF2 SLFN5 SLK SLPI SLU7 SLX9 SMAD3 SMAD5 SMARCAL1 SMARCC1 SMARCC2 SMARCD2 SMARCE1 SMC4 SMC6 SMG8 SMIM3 SMIM7 SMOX SMPDL3B SMU1 SNAP47 SNAPC4 SNCG SNIP1 SNRNP27 SNX17 SNX8 SOCS2 SOCS7 SORT1 SOS1 SOX12 SOX13 SOX9 SP1 SP2 SPA17 SPAG4 SPAG7 SPAG9 SPATA2 SPATA20 SPATA2L SPATA7 SPECC1L SPHK2 SPIN3 SPIN4 SPNS1 SPRING1 SPRR2D SPRY1 SPRY2 SPRYD3 SPTAN1 SPTLC2 SPTSSA SPTY2D1 SQLE SQSTM1 SRD5A1 SREBF1 SREK1IP1 SRGAP1 SRM SRP14 SRP19 SRPRA SRPX SRRD SRRM1 SRSF6 SRSF7 SS18 SSBP2 SSBP3 SSX2IP STAG2 STAMBPL1 STC2 STIL STIM1 STING1 STIP1 STK11IP STK3 STK39 STK40 STOM STOML1 STOX2 STT3A STX10 STX11 STX2 STX3 STX6 STXBP2 STXBP5 SUB1 SUCLG2 SUGCT SUGT1 SUMF1 SUMF2 SUN3 SUPT4H1 SURF6 SUSD1 SUSD2 SUSD6 SUV39H1 SYNCRIP SYT1 SYT17 SYTL1 SYTL3 SZRD1 TACO1 TAF12 TAF13 TAF5 TAGLN2 TAOK1 TATDN2 TAX1BP3 TBC1D2 TBC1D20 TBC1D22A TBC1D31 TBC1D8 TBC1D9B TBCCD1 TBCE TBP TBPL1 TC2N TCF12 TCF25 TCF3 TCN1 TCP1 TCTA TDG TEF TENT5B TERF2 TESK1 TFAP2A TFAP4 TFB2M TFDP1 TFIP11 TGDS TGFBR3 TGIF1 TGIF2 TGM2 TGOLN2 THAP1 THAP11 THBS1 THOC6 THOP1 THUMPD1 TIGAR TIGD5 TIMCC TIMELESS TIMM21 TIMM29 TIMP1 TIMP2 TINAGL1 TINF2 TJP3 TK1 TLCD5 TLE3 TLE6 TM7SF2 TMBIM4 TMBIM6 TMC6 TMCO1 TMCO6 TMED10 TMED8 TMEM120A TMEM120B TMEM123 TMEM126A TMEM131 TMEM135 TMEM143 TMEM144 TMEM150A TMEM160 TMEM164 TMEM167B TMEM17 TMEM18 TMEM183A TMEM184B TMEM185B TMEM200A TMEM203 TMEM208 TMEM209 TMEM230 TMEM243 TMEM254 TMEM33 TMEM38A TMEM40 TMEM41A TMEM54 TMEM60 TMEM8B TMTC4 TMX1 TMX2 TNFAIP1 TNFRSF18 TNFRSF21 TNFRSF6B TNIK TNRC6A TOMM20 TOMM22 TOP1MT TOP2A TOP3A TOP3B TOR1AIP1 TOR1AIP2 TOX2 TP53 TP53I3 TP53INP1 TPP1 TPRG1L TPRKB TPST1 TRA2A TRA2B TRAF3 TRAK2 TRAPPC1 TRAPPC2L TRIAP1 TRIB2 TRIB3 TRIM11 TRIM16 TRIM2 TRIM21 TRIM23 TRIM25 TRIM28 TRIM32 TRIM38 TRIM44 TRIM46 TRIM47 TRIM8 TRIML2 TRIOBP TRIP11 TRIP12 TRIP13 TRMO TRMT5 TRMU TROAP TRUB1 TRUB2 TSC1 TSC22D1 TSC22D3 TSEN15 TSFM TSKU TSLIG2 TSLIG3A TSNAX TSPAN15 TSPAN31 TSPAN9 TSPYL2 TSR3 TSSC4 TST TTC13 TTC14 TTC31 TTC4 TTC7A TTI1 TTK TUBA1A TUBA1B TUBB6 TUBE1 TUBG1 TUSC2 TUT1 TWF2 TXLNA TXLNG TYK2 TYRO3 TYW1 TYW3 U2SURP UBALD2 UBAP2L UBASH3B UBE2D4 UBE2F UBE2H UBE2J1 UBE2L6 UBE2Q1 UBE2T UBE3A UBE3C UBFD1 UBLCP1 UBR1 UBR2 UBR3 UBR4 UBTD1 UCHL5 UCP2 UFC1 UGCG UGDH UHMK1 UHRF1 ULBP1 ULK1 UNC5A UNG UPK1A UPP1 UQCC1 UROD UROS USF1 USP11 USP13 USP14 USP19 USP36 USP38 USP48 UST UTP14A VAMP3 VAMP7 VAMP8 VARS1 VASN VCAN VEZF1 VGF VGLL4 VIM VIRMA VKORC1L1 VMA12 VOPP1 VPREB3 VPS13C VPS18 VPS25 VPS26A VPS28 VPS33A VPS35 VPS36 VPS37B VPS39 VPS4B VSIR WASHC3 WDR18 WDR25 WDR4 WDR41 WDR43 WDR5 WDR53 WDR54 WDR55 WDR6 WDR72 WEE1 WNK1 WNT3 WNT7A WRAP73 WRN WTIP WWC1 WWC3 XBP1 XK XPC XPOT XPR1 XYLT2 YARS1 YDJC YIF1A YRDC YTHDF3 YWHAE YWHAZ ZBED4 ZBTB20 ZBTB40 ZBTB43 ZBTB5 ZCCHC14 ZCCHC3 ZDHHC13 ZDHHC17 ZDHHC24 ZDHHC5 ZFAND2A ZFP36L2 ZGPAT ZIC2 ZKSCAN4 ZMAT3 ZMIZ1 ZMYM4 ZNF142 ZNF148 ZNF165 ZNF215 ZNF23 ZNF24 ZNF280D ZNF286A ZNF319 ZNF324 ZNF33B ZNF35 ZNF367 ZNF394 ZNF425 ZNF467 ZNF503 ZNF512 ZNF524 ZNF597 ZNF609 ZNF622 ZNF664 ZNF668 ZNF706 ZNF707 ZNF778 ZNF791 ZNF83 ZNF839 ZNHIT2 ZNRD2 ZSWIM1 ZSWIM8 ZZEF1

Column: supp_gkr128_Benatti_P_Table_1.xls-Foglio1-ILMN_GENE; supp_gkr128_Benatti_P_Table_1.xls-Foglio1-TargetID
Caption: Supplementary Data
Genes (2191): AARS1 ABCA1 ABHD10 ABHD14A ABHD14B ABHD3 ABHD5 ABL2 ABLIM3 ACAA1 ACADS ACADVL ACAP3 ACAT1 ACAT2 ACER2 ACER3 ACOT11 ACOT9 ACOX1 ACOX2 ACP6 ACSL3 ACSL5 ACSM3 ACTA2 ACTN4 ACTR10 ACY1 ADA ADAM15 ADCK2 ADD3 ADGRF1 ADGRG1 ADGRG6 ADGRL1 ADM ADORA2B ADRM1 AEN AFF4 AFG2B AGA AGAP1 AGAP3 AGAP6 AGBL5 AGK AGO1 AGO2 AGPAT2 AGPAT5 AHCY AHCYL1 AHCYL2 AHI1 AHNAK AHSA1 AIG1 AKAP11 AKNA AKR1A1 AKR1B1 AKT1S1 AKT2 ALDH16A1 ALDH1A3 ALDH4A1 ALDH5A1 ALDOC ALG1 ALG10B ALG13 ALG3 ALKBH1 ALKBH5 ALPK1 ALYREF AMOT AMZ2 ANG ANGEL1 ANGPTL4 ANKRD13C ANKRD22 ANKRD28 ANKRD37 ANO1 ANTXR1 ANTXR2 ANXA10 AP1M1 AP2B1 AP3M2 AP4E1 APEH APOBEC3B APOE APOOL APPBP2 ARAP3 ARF1 ARFGAP1 ARFGEF2 ARFIP1 ARHGAP19 ARHGDIB ARHGEF10 ARHGEF12 ARHGEF18 ARHGEF19 ARHGEF2 ARID2 ARID3A ARID5B ARIH2 ARK2C ARL16 ARL2 ARL6IP4 ARMC10 ARMCX3 ARPC4 ARPC5 ARPC5L ARPP19 ARRB2 ARRDC4 ARSD ARSG ARV1 ASAP1 ASAP3 ASB13 ASB6 ASCC2 ASCC3 ASMTL ASNS ASTN2 ATF4 ATF5 ATF6 ATG16L1 ATG5 ATG7 ATL3 ATOSA ATOX1 ATP11B ATP2C2 ATP5MK ATP6V0C ATP6V0D1 ATP6V1D ATP6V1H ATPAF1 ATXN3 ATXN7L3 AURKA AURKB AVL9 AVPI1 AXIN2 AZIN1 B3GALNT2 B3GNT4 B4GALT1 B4GALT3 B4GALT5 BAG3 BAG4 BAIAP2 BAX BAZ2B BBS1 BBS10 BBS9 BCKDHA BCKDK BCL10 BCL2L13 BCL3 BCL7C BCL9 BCLAF1 BEGAIN BET1 BEX2 BHLHE40 BIK BLCAP BLOC1S4 BLZF1 BMI1 BMP7 BNIP2 BNIP3 BNIP3L BRAF BRD1 BRD9 BRI3 BRMS1 BRPF1 BRWD3 BTBD1 BTBD10 BTD BTF3L4 BTG1 BTG2 C1QTNF12 C1RL C2CD2 C2CD5 CA11 CABLES1 CACNA1H CALB2 CALHM2 CALU CAMK1 CAMTA1 CAP2 CAPN5 CAPZA2 CARM1 CARS1 CASP2 CASP7 CAV1 CAVIN1 CAVIN3 CBLC CBR4 CBX5 CC2D2A CCDC12 CCDC124 CCDC127 CCDC14 CCDC25 CCDC3 CCDC32 CCDC43 CCDC51 CCDC6 CCDC71 CCDC77 CCM2 CCN1 CCN2 CCNB1IP1 CCNB2 CCNC CCND3 CCNDBP1 CCNE1 CCNH CCNL2 CCNP CCNY CCP110 CCT6B CD151 CD163L1 CD164L2 CD2BP2 CD320 CD44 CD46 CD47 CD55 CD58 CD68 CDC123 CDC20 CDC25A CDC25C CDC34 CDC37 CDC42EP1 CDC45 CDC50A CDC7 CDCA3 CDCA4 CDCA7 CDCA8 CDCP1 CDH15 CDH3 CDK11A CDK19 CDK5 CDK6 CDK9 CDKAL1 CDKL3 CDKN1A CDKN2A CDR2L CDRT4 CDS2 CDV3 CEBPB CEBPG CELF1 CELSR3 CEMIP CENATAC CENPA CENPE CENPF CENPK CENPN CENPV CEP104 CEP170B CEP41 CEP89 CERK CERS2 CERS5 CERS6 CFD CFL2 CFLAR CGN CGRRF1 CHAC1 CHCHD3 CHD1L CHD5 CHMP1A CHMP1B CHMP6 CHPF CHPF2 CHRAC1 CHST6 CHST7 CHURC1 CIPC CISD2 CKAP2L CKB CKMT1A CKMT1B CKS1B CLCC1 CLCN7 CLCNKA CLDN3 CLDN7 CLDND2 CLEC11A CLEC16A CLIC4 CLIP4 CLN3 CLN5 CLP1 CLTB CLTRN CMTM1 CMTM7 CNEP1R1 CNFN CNN2 CNOT3 CNOT6 CNPY3 CNTNAP1 COBL COG1 COG2 COG4 COG8 COL13A1 COL4A5 COL7A1 COMMD10 COMMD2 COMMD8 COMMD9 COPG1 COPS7A COPS7B COPZ1 COQ10A COQ10B COQ3 COQ5 CORO1C COX20 CPA4 CPD CPEB4 CPNE1 CPNE2 CPS1 CPVL CRAMP1 CRBN CREB3L2 CREG1 CRELD1 CRIP1 CRIP2 CRK CRKL CRLF1 CSAG2 CSPG4 CSRP1 CSTB CSTF1 CSTF2 CTBS CTDP1 CTDSPL CTDSPL2 CTHRC1 CTNNAL1 CTNNB1 CTPS2 CTR9 CTSB CTSC CTSH CTSV CTU1 CTXN1 CUEDC2 CXCL8 CXXC5 CYB5R1 CYB5R2 CYB5R3 CYC1 CYFIP2 CYP24A1 CYP26B1 CYP2S1 CYP2U1 CYP4F11 CYP4F22 CYTH1 CYTH2 D2HGDH DAB2 DAGLB DAPK3 DBNDD1 DCAF11 DCAF6 DCBLD1 DCBLD2 DCUN1D3 DCUN1D4 DDB2 DDI2 DDIT3 DDIT4 DDIT4L DDX19A DDX27 DDX28 DDX3X DDX46 DDX47 DDX51 DEAF1 DEF6 DEF8 DELE1 DENND11 DENND1A DENND6A DENR DEPDC1B DEPTOR DESI2 DGCR2 DGCR6 DGCR8 DHPS DHRS3 DHX16 DHX30 DHX38 DLGAP5 DMBX1 DMKN DMTN DNAAF10 DNAAF5 DNAJA1 DNAJA4 DNAJB1 DNAJB14 DNAJB6 DNAJB9 DNAJC11 DNAJC12 DNAJC13 DNAJC15 DNAJC16 DNAJC19 DNAJC5 DNAJC7 DNASE2 DNLZ DNMT1 DOCK5 DOCK6 DOCK9 DOLK DPAGT1 DPH3 DPP3 DPP7 DPP9 DPY19L1 DPYSL2 DPYSL3 DRAM1 DRAM2 DSTYK DTD1 DUS1L DUSP14 DUSP16 DUSP3 DUSP6 DUSP8 DUT DXO DYNC1I2 DYNLRB1 DYNLT3 DYRK2 E2F2 EBPL ECD ECHS1 ECI1 EDC4 EEA1 EEF2K EEF2KMT EEIG2 EFCAB14 EFHC1 EFNA4 EFNB2 EGFL7 EHD1 EHHADH EI24 EID2 EID2B EIF1 EIF1AX EIF2AK2 EIF2S2 EIF3A EIF3B EIF3D EIF3G EIF3L EIF4EBP1 EIF4ENIF1 EIF4G1 EIF4G3 EIF5 ELAPOR1 ELAPOR2 ELAVL1 ELF3 ELFN2 ELK1 ELK3 ELL ELL3 ELMO3 ELOF1 ELOVL1 ELP3 EMC4 EMC8 EMID1 EML4 EMP3 ENC1 ENO2 ENOSF1 ENPP5 ENTPD4 EPG5 EPHA2 EPHX2 EPRS1 EPS15 EPS15L1 ERAP2 ERCC5 ERCC6 EREG ERI2 ERLIN1 ERRFI1 ESRRA ESS2 ESYT2 ETFRF1 ETNK1 ETNK2 ETS1 ETS2 ETV5 ETV6 EXOC2 EXOC3 EXOC7 EXOG EXOSC3 EXOSC4 EXOSC6 EXT1 EXTL3 EZH2 F8A1 FADD FADS1 FAF2 FAH FAHD2B FAM107B FAM111A FAM117B FAM120A FAM168A FAM43A FAM50A FAM89A FAM91A1 FANCG FAR1 FASTK FASTKD4 FASTKD5 FBH1 FBXL16 FBXO31 FBXO6 FBXO7 FBXW2 FDX2 FEM1A FEM1B FEM1C FEN1 FER FERMT1 FGD6 FGF19 FGFBP1 FHIP2A FHIT FIBP FIS1 FKBP10 FKBP1A FKBP5 FKTN FLII FLNB FLNC FLOT1 FN3KRP FNBP1 FOLR1 FOS FOSB FOXA3 FOXJ3 FOXK1 FOXRED1 FRAT2 FSTL1 FTH1 FYCO1 FZD2 FZD4 GABARAPL2 GAL GALK1 GALM GALNT5 GALT GANAB GAS2L3 GAS6 GATAD2A GATB GATC GATD1 GBA1 GCAT GCC1 GCNT3 GDF15 GFM2 GGA2 GGCX GGH GHDC GIGYF2 GINS2 GINS3 GIPC1 GIT1 GJB2 GLB1L2 GLCE GLDN GLRX GLS GLTP GLYCTK GMEB1 GMFB GNA11 GNAI1 GNAI2 GNAI3 GNAS GNB1 GNB1L GNE GNPTG GOLGA1 GORAB GORASP2 GOT1 GPAA1 GPATCH1 GPATCH2 GPATCH3 GPC4 GPI GPN1 GPNMB GPR137 GPR160 GPRC5A GPRIN1 GPS2 GPSM2 GPT2 GRAMD2B GRB2 GSDMD GSE1 GSN GSS GSTK1 GSTM1 GSTO2 GTF2B GTF2E1 GTF2H3 GTF3C1 GTF3C3 GTF3C4 GTPBP4 GTSF1 GUSB GYG1 GYS1 H1-0 H1-10 H1-2 H2AC18 H2AC20 H2AC6 H3-3B H4C14 H4C3 HABP4 HACD2 HACL2 HADHA HAGHL HARS2 HAX1 HBB HBEGF HBG2 HBP1 HCCS HCFC1 HCST HDAC1 HDAC3 HEATR1 HERPUD1 HES1 HES2 HESX1 HIC2 HIF1AN HINT2 HIPK2 HKDC1 HLA-DMA HLA-DRA HMGB2 HMGB3 HMGCS1 HMGN1 HMGN2 HMOX1 HNRNPA0 HNRNPA1 HNRNPC HNRNPH3 HNRNPR HNRNPUL1 HNRNPUL2 HOXA13 HOXA9 HOXC6 HOXD13 HPCAL1 HPS6 HPX HS3ST1 HSBP1 HSD17B10 HSD17B11 HSD17B8 HSF2BP HSPA14 HSPA1B HSPA4 HSPA4L HSPA5 HSPA6 HSPA8 HSPH1 HTATIP2 HTRA2 HUWE1 HYLS1 HYOU1 IARS1 ID1 IDH2 IDH3B IDS IER3 IFI35 IFITM1 IFITM2 IFNGR1 IFNLR1 IFT54 IGF1R IGF2BP2 IGF2BP3 IGFBP2 IGFBP6 IKBIP IL13RA1 IL20RB IL27RA IMPA2 INPP5B INPPL1 INSIG1 INSIG2 INSL3 INTS5 IP6K1 IPO5 IPPK IQGAP1 IRAK1BP1 IREB2 IRF9 ISCU ISG15 ISG20 ISG20L2 ISY1 ITCH ITGA3 ITGAV ITGB1BP1 ITGB3BP ITGB5 ITM2C ITPA ITPK1 ITPRID2 ITPRIP IVD IVNS1ABP JADE2 JAG1 JARID2 JMY JPH1 JPT1 JUNB KATNB1 KBTBD4 KBTBD8 KCNG1 KCTD10 KCTD14 KCTD20 KCTD9 KDELR3 KHDRBS3 KIAA0040 KIF11 KIF15 KIF1C KIF20A KIF20B KIF2A KIF2C KIF3B KIF5C KIFBP KIFC2 KITLG KLC1 KLC3 KLF11 KLF15 KLF2 KLF4 KLF6 KLHDC3 KLHDC4 KLHL11 KLHL15 KLHL18 KLHL2 KLHL21 KLHL22 KLHL24 KLHL28 KPNA2 KPNA5 KRT222 KRT8 KRTAP4-7 KRTCAP3 KTI12 KYAT1 LAMA2 LAMA5 LAMB1 LAMC2 LAMP1 LAMP3 LAMTOR3 LARP1B LARP6 LARS2 LATS2 LCN2 LDHA LDHB LEMD1 LEPROTL1 LETM1 LETMD1 LGALS3BP LGTN LHFPL2 LHPP LHX2 LIMA1 LIMCH1 LIME1 LINGO1 LIPA LIPG LIX1L LLGL1 LMAN2L LMCD1 LMNA LMNB1 LMO4 LMTK3 LNPK LONP1 LONP2 LPAR1 LPAR5 LPCAT1 LPCAT4 LPP LRP5 LRP8 LRRC14 LRRC26 LRRC47 LRRC51 LRRC8A LRRC8C LSM1 LSM8 LTBR LYG1 LYPLA2 LZIC LZTR1 MACROH2A2 MAF1 MAFG MAGEA6 MAGEB6B MAK16 MAL2 MAN2C1 MANBA MANF MAOA MAP2K4 MAP3K6 MAP4K4 MAP7D1 MAPK11 MAPK3 MAPKAPK3 MAPRE1 MAPT MARCHF7 MARCKS MARK2 MARVELD2 MATCAP2 MBNL1 MBTPS1 MBTPS2 MC1R MCAT MCCC1 MCM6 MCOLN3 MCPH1 MCRS1 MCU MCUB MEA1 MED1 MED16 MED23 MED27 MED28 MED6 MEF2B MEF2D MEIS3 METRNL METTL16 METTL27 METTL3 MFAP1 MFGE8 MFN2 MFSD1 MGLL MGRN1 MGST2 MICAL2 MID1IP1 MIEF2 MIER2 MIGA2 MIX23 MKLN1 MKRN1 MKX MLEC MMP11 MMP7 MNS1 MOCS3 MOGS MON2 MORC2 MORF4L2 MOSPD2 MOSPD3 MPPE1 MPZL1 MPZL2 MRM3 MRPL17 MRPL18 MRPL20 MRPL23 MRPL28 MRPL33 MRPL36 MRPL39 MRPL44 MRPL46 MRPL48 MRPS10 MRPS11 MRPS17 MRPS23 MRS2 MRTO4 MSI2 MSL3 MSN MST1 MST1R MSX1 MT1E MT1F MT1G MT1X MTA1 MTAP MTARC1 MTF1 MTFP1 MTHFD1L MTHFD2 MTMR11 MTOR MTPAP MTRF1L MXD1 MXD3 MYB MYCBP2 MYL9 MYO19 MYO5A MYO5C MYO6 MYT1 N4BP2L2 NAA15 NAA30 NAB1 NABP1 NABP2 NACC2 NADSYN1 NAF1 NAGA NAGK NAGPA NAP1L5 NAPB NAPG NAPRT NARS1 NASP NAV1 NAXE NBPF20 NCEH1 NCOR2 NCSTN NDRG1 NDRG3 NDUFA3 NDUFAF1 NECTIN3 NEDD4L NEIL2 NEK2 NEK4 NEK6 NELFCD NEMF NETO2 NF2 NFATC2IP NFE2L1 NFIB NFIL3 NFIX NFKBIB NFRKB NGDN NHLRC2 NHSL3 NIBAN1 NICN1 NIPAL1 NKIRAS1 NMB NME4 NMNAT1 NMT2 NOC2L NOCT NOL3 NOLC1 NONO NOTUM NOXO1 NPAS2 NPEPPS NPM3 NPTN NQO1 NR2C2 NR2F1 NR2F2 NR4A2 NRAS NRBP1 NSDHL NSF NSFL1C NT5C NT5DC1 NTSR1 NUAK2 NUCB2 NUDC NUDCD3 NUDT22 NUDT5 NUDT9 NUP35 NUP43 NUP50 NUP62CL NUSAP1 NXF1 NXN NXPH4 OBSL1 OCEL1 ODAD2 ODF2 OGA OGDH OGFR OGFRL1 OLFML2A OPLAH OPN3 OR51B4 ORAI1 OSBPL10 OSBPL9 OSGIN1 OSMR OTUD4 OTULIN OVGP1 OXR1 P3H1 P4HB PAAF1 PABIR2 PAFAH1B1 PAFAH1B2 PAFAH2 PAICS PAK1IP1 PALLD PANK1 PANX2 PARM1 PARP12 PASK PATL1 PAWR PBK PBX3 PCBD2 PCED1A PCGF2 PCK2 PCNX1 PCSK7 PCTP PCYOX1 PDCD6 PDE12 PDGFRL PDIK1L PDLIM3 PDLIM7 PDPR PDS5A PDXP PEDS1 PFDN6 PFKFB4 PGAM1 PGAM4 PGAM5 PGK1 PGLS PGM2 PGPEP1 PGRMC2 PGS1 PHAX PHC3 PHF13 PHF19 PHGDH PHLDA1 PHLDA2 PHLDA3 PHPT1 PHYKPL PIAS4 PICK1 PIF1 PIGB PIGG PIGH PIGK PIGM PIGS PIGT PIH1D1 PIK3R2 PIK3R4 PIMREG PIN1 PINX1 PIP4K2A PIP4K2C PIP4P2 PISD PITPNC1 PJA2 PKMYT1 PLA2G4C PLA2G7 PLAAT3 PLAT PLAU PLAUR PLCXD1 PLD2 PLD3 PLEK2 PLEKHA1 PLEKHA3 PLEKHA4 PLEKHB2 PLEKHM2 PLK1 PLK2 PLOD1 PLOD2 PLOD3 PLP2 PLS1 PLS3 PLSCR1 PM20D2 PMAIP1 PMF1 PMPCA PNO1 PNPLA6 PNPLA7 PNPO POC1B POGK POGLUT1 POLB POLE4 POLR2A POLR3A POLR3B POLR3D POMGNT1 POMT2 POP1 POP4 POP7 POPDC3 PPAN PPARD PPFIA4 PPIC PPIL1 PPL PPM1D PPM1K PPM1M PPOX PPP1CB PPP1R10 PPP1R14C PPP1R2 PPP1R9B PPP2CB PPP2R2D PPP3CB PPP6C PPP6R3 PPT2 PRAME PRC1 PRCP PREPL PRIM1 PRKAA1 PRKAB1 PRKAB2 PRKAG1 PRKAG2 PRKAR1B PRKCA PRKCQ PRKX PRNP PROM1 PROM2 PROS1 PRPF18 PRPF3 PRPF40A PRPF6 PRPF8 PRPH PRR11 PRR14 PRRG2 PRSS12 PRSS16 PRSS3 PRSS8 PSMB2 PSMC3 PSMC4 PSMD2 PSMD6 PSME2 PSME3 PSMG3 PSTPIP2 PTBP1 PTBP2 PTBP3 PTGES PTGR3 PTP4A1 PTP4A2 PTPDC1 PTPN1 PTPN14 PTPN6 PTPRA PTPRK PTRH1 PTTG1 PUS10 PUS3 PWP1 PWWP2B PYCR1 PYGB PYGO2 QPCTL R3HDM1 RAB17 RAB21 RAB22A RAB26 RAB30 RAB31 RAB38 RAB3B RAB5B RAB6A RAB7A RAB8A RABL2B RABL3 RAC2 RAD51AP1 RALGAPB RALGPS1 RAMAC RANBP6 RAP1GAP RAP2A RASA1 RAVER1 RAVER2 RBBP9 RBCK1 RBFOX2 RBM10 RBM14 RBM15 RBM17 RBM18 RBM24 RBM25 RBM26 RBM38 RBM4 RBM42 RBMS2 RBP1 RC3H2 RCE1 RCN1 REEP1 REEP5 RELCH REST RETREG2 RETSAT RFNG RFTN1 RFX1 RHBDD2 RHBDF1 RHOA RHOBTB3 RHOD RHOF RHOG RIC1 RIC8A RIMKLA RIMS3 RIPOR1 RMDN1 RMND5B RNASE4 RND3 RNF10 RNF138 RNF167 RNF169 RNF214 RNF217 RNF25 RNF44 RNF5 ROBO3 ROGDI RP2 RPA1 RPL15 RPL22 RPL28 RPL29 RPL37 RPP21 RPP40 RPRD1A RPS23 RPS6KB2 RPUSD1 RPUSD2 RPUSD4 RRAD RRAGA RRBP1 RRM2 RRP15 RRP1B RRP7A RRS1 RSAD1 RSBN1 RSPH3 RTCA RTKN RTL6 RTL8C RTN3 RUMY4 RUNDC3B RUNX3 RWDD4 RYBP S100A3 SAC3D1 SACK1D SACK1H SAE1 SAMD4A SAMM50 SAP130 SAP18 SAR1B SAT1 SATB2 SBDS SCAMP1 SCAMP2 SCAND1 SCD SCG2 SCMH1 SCNM1 SCNN1A SCO1 SCYL1 SDC4 SDF2 SDHA SEC14L1 SEC22A SEC23IP SEC24D SEC61A2 SEC61B SEC62 SELENOO SEMA7A SENP2 SENP5 SEPTIN3 SEPTIN8 SERBP1 SERF2 SERINC2 SERPINA1 SERPINA3 SERPINA5 SERPINE1 SERPINE2 SERTAD2 SESN1 SET SETD3 SETDB1 SETMAR SETX SF3A3 SF3B4 SF3B5 SFN SFXN2 SGMS2 SGPL1 SGTA SH2D3A SH3BGRL2 SH3BP5L SH3D19 SH3GL1 SH3KBP1 SH3PXD2A SHB SHISA5 SHLD2 SHMT1 SHMT2 SHQ1 SHTN1 SIN3B SIRT1 SIRT4 SIRT6 SIRT7 SIVA1 SIX5 SKAP1 SKAP2 SKI SLC10A4 SLC11A2 SLC12A2 SLC12A4 SLC12A9 SLC16A10 SLC16A9 SLC1A3 SLC1A5 SLC20A1 SLC22A5 SLC24A1 SLC25A1 SLC25A22 SLC25A23 SLC25A38 SLC25A46 SLC27A1 SLC27A3 SLC27A5 SLC2A12 SLC2A3 SLC2A4RG SLC30A1 SLC31A1 SLC33A2 SLC35A5 SLC35F2 SLC37A4 SLC38A1 SLC38A12 SLC38A9 SLC39A8 SLC39A9 SLC3A2 SLC41A1 SLC43A2 SLC44A1 SLC44A2 SLC45A3 SLC49A4 SLC4A1AP SLC50A1 SLC61A1 SLC66A2 SLC67A1 SLC7A1 SLC7A5 SLC7A6OS SLC9A1 SLCO4A1 SLFN5 SLK SLPI SLU7 SMAD3 SMAD5 SMARCAL1 SMARCC1 SMARCC2 SMARCD2 SMARCE1 SMC4 SMC6 SMIM3 SMOX SMPDL3B SMU1 SNAPC4 SNCG SNIP1 SNRNP27 SNX17 SNX8 SOCS2 SOCS7 SORT1 SOS1 SOX12 SOX13 SOX9 SP1 SP2 SPA17 SPAG4 SPAG7 SPAG9 SPATA2 SPATA20 SPATA2L SPATA7 SPECC1L SPHK2 SPIN3 SPIN4 SPNS1 SPRR2D SPRY1 SPRY2 SPRYD3 SPTAN1 SPTLC2 SPTY2D1 SQLE SQSTM1 SRD5A1 SREBF1 SREK1IP1 SRGAP1 SRM SRP14 SRP19 SRPRA SRPX SRRD SRRM1 SRSF6 SRSF7 SS18 SSBP2 SSBP3 SSX2IP STAG2 STAMBPL1 STC2 STIL STIM1 STING1 STIP1 STK11IP STK3 STK39 STK40 STOM STOML1 STOX2 STT3A STX10 STX11 STX2 STX3 STX6 STXBP2 STXBP5 SUB1 SUCLG2 SUGT1 SUMF1 SUMF2 SUN3 SUPT4H1 SURF6 SUSD1 SUSD2 SUSD6 SUV39H1 SYNCRIP SYT1 SYT17 SYTL1 SYTL3 TACO1 TAF12 TAF13 TAF5 TAGLN2 TAOK1 TATDN2 TAX1BP3 TBC1D2 TBC1D20 TBC1D22A TBC1D31 TBC1D8 TBC1D9B TBCCD1 TBCE TBP TBPL1 TC2N TCF12 TCF25 TCF3 TCN1 TCP1 TCTA TDG TEF TENT5B TERF2 TESK1 TFAP2A TFAP4 TFB2M TFDP1 TFIP11 TGDS TGFBR3 TGIF1 TGIF2 TGM2 TGOLN2 THAP1 THAP11 THBS1 THOC6 THOP1 THUMPD1 TIGD5 TIMCC TIMELESS TIMP1 TIMP2 TINAGL1 TINF2 TJP3 TK1 TLCD5 TLE3 TLE6 TM7SF2 TMBIM4 TMBIM6 TMC6 TMCO1 TMCO6 TMED10 TMED8 TMEM120A TMEM120B TMEM123 TMEM126A TMEM131 TMEM135 TMEM143 TMEM144 TMEM150A TMEM160 TMEM164 TMEM17 TMEM18 TMEM183A TMEM184B TMEM185B TMEM200A TMEM203 TMEM208 TMEM209 TMEM33 TMEM38A TMEM40 TMEM41A TMEM54 TMEM60 TMTC4 TMX1 TMX2 TNFAIP1 TNFRSF18 TNFRSF21 TNFRSF6B TNIK TNRC6A TOMM20 TOMM22 TOP1MT TOP2A TOP3A TOP3B TOR1AIP1 TOR1AIP2 TP53 TP53I3 TP53INP1 TPP1 TPRG1L TPRKB TPST1 TRA2A TRA2B TRAF3 TRAK2 TRAPPC1 TRAPPC2L TRIAP1 TRIB2 TRIB3 TRIM11 TRIM16 TRIM2 TRIM21 TRIM23 TRIM25 TRIM28 TRIM32 TRIM38 TRIM44 TRIM46 TRIM47 TRIM8 TRIML2 TRIOBP TRIP11 TRIP12 TRIP13 TRMT5 TRMU TROAP TRUB1 TRUB2 TSC1 TSC22D1 TSC22D3 TSFM TSKU TSLIG3A TSNAX TSPAN15 TSPAN31 TSPAN9 TSPYL2 TSSC4 TST TTC13 TTC14 TTC31 TTC4 TTC7A TTI1 TTK TUBA1A TUBA1B TUBB6 TUBE1 TUBG1 TUSC2 TUT1 TWF2 TXLNA TYK2 TYRO3 TYW1 TYW3 U2SURP UBALD2 UBAP2L UBASH3B UBE2D4 UBE2F UBE2H UBE2J1 UBE2L6 UBE2Q1 UBE2T UBE3A UBE3C UBFD1 UBLCP1 UBR1 UBR2 UBR3 UBR4 UBTD1 UCHL5 UCP2 UFC1 UGCG UGDH UHMK1 UHRF1 ULBP1 ULK1 UNC5A UNG UPK1A UPP1 UQCC1 UROD UROS USF1 USP11 USP13 USP14 USP19 USP36 USP38 USP48 UST UTP14A VAMP3 VAMP7 VAMP8 VARS1 VASN VCAN VEZF1 VGF VGLL4 VIM VIRMA VKORC1L1 VMA12 VOPP1 VPREB3 VPS13C VPS18 VPS25 VPS26A VPS28 VPS33A VPS35 VPS36 VPS37B VPS39 VPS4B WASHC3 WDR18 WDR25 WDR4 WDR41 WDR43 WDR5 WDR53 WDR54 WDR55 WDR6 WDR72 WEE1 WNK1 WNT3 WNT7A WRAP73 WRN WTIP WWC1 WWC3 XBP1 XK XPC XPOT XPR1 XYLT2 YARS1 YDJC YIF1A YRDC YTHDF3 YWHAE YWHAZ ZBED4 ZBTB20 ZBTB40 ZBTB43 ZBTB5 ZCCHC14 ZCCHC3 ZDHHC13 ZDHHC17 ZDHHC24 ZDHHC5 ZFAND2A ZFP36L2 ZGPAT ZIC2 ZKSCAN4 ZMAT3 ZMIZ1 ZMYM4 ZNF142 ZNF148 ZNF165 ZNF215 ZNF23 ZNF24 ZNF280D ZNF286A ZNF319 ZNF324 ZNF33B ZNF35 ZNF367 ZNF394 ZNF425 ZNF467 ZNF503 ZNF512 ZNF524 ZNF597 ZNF609 ZNF622 ZNF664 ZNF668 ZNF706 ZNF707 ZNF778 ZNF791 ZNF83 ZNHIT2 ZNRD2 ZSWIM1 ZSWIM8 ZZEF1
